Paper: PMC4524502
Gene lists read by software from the paper's tables and supplementary files (Rummagene). Names were converted to human gene symbols, whatever the organism studied; row order is not kept.

Column: v1.xml-TABLE_2-Gene
Genes (19): LRP5, DDX5, CPT1A, OCA2, AZIN1, TLR4, STXBP5L, AQP2, SOCS3, OAS1, APOB, MLEC, IL10RA, AP3S2, MTTP, HMGCR, TRPM5, IFNL3, PNPLA3
